Paper: PMC9437344
Source: Rummagene, which extracts columns of genes from supplementary tables. Genes are given as human symbols even where the study used another organism, and not in the table's order.

Column: Table_1.docx-0-CTRP_family_tertiles_1_3; fcvm-09-967918.nxml--Unnamed_0
Caption: **Supplementary Table 1**  Click here for additional data file
Genes (7): C1QL3, C1QTNF1, C1QTNF12, C1QTNF2, C1QTNF3, C1QTNF9, ERFE
